Paper: PMC12374938
Gene lists read by software from the paper's tables and supplementary files (Rummagene). Names were converted to human gene symbols, whatever the organism studied; row order is not kept.

Column: jcav16p3551s2.xlsx-TableS1-Gene_Symbol; jcav16p3551s3.xlsx-gene_alteration_frequency-Gene_Symbol
Genes (46): ACADVL, ACO1, ADH5, AK2, AKR1C2, ALDH1A1, ALDH2, ALDH3A2, ALDH4A1, B4GALT1, BLVRB, CHKB, CRAT, CYB5R3, GALE, GCDH, GLUD1, GPD1, HADHA, HSD17B10, IARS2, IDH1, KARS1, LDHB, ME3, NADSYN1, NDUFS3, NDUFV2, NME3, OPA1, PAPSS2, PARP1, PFKM, PGAM1, PGK1, PKM, PPA2, RARS1, SARS1, SHMT2, SIRT2, SUCLG2, UGDH, VARS1, WARS1, YARS1

Column: jcav16p3551s4.xlsx-TableS2_km_results-Gene
Genes (40): ACADVL, ACO1, ADH5, AK2, AKR1C2, ALDH1A1, ALDH2, ALDH3A2, ALDH4A1, B4GALT1, BLVRB, CHKB, CRAT, CYB5R3, GALE, GCDH, GLUD1, GPD1, HADHA, HSD17B10, IARS2, IDH1, LDHB, ME3, NADSYN1, NDUFS3, NDUFV2, NME3, OPA1, PAPSS2, PARP1, PFKM, PGAM1, PGK1, PKM, PPA2, SHMT2, SIRT2, SUCLG2, UGDH
